Source: Rummagene, which extracts columns of genes from supplementary tables. Genes are given as human symbols even where the study used another organism, and not in the table's order.

Genes (13): ATG10, ATG12, ATG13, ATG14, ATG3, ATG5, ATG7, PIK3C3, PIK3R4, RAB1A, RORC, ULK1, WIPI1
Column: v1.xml-Table_1-Yeast_gene

Genes (20): ATG10, ATG101, ATG12, ATG13, ATG3, ATG5, ATG7, BECN1, EI24, EPG5, GABARAP, LAMP1, MAP1LC3A, PIK3C3, RAB10, RB1CC1, SNAP29, VMP1, VPS39, VPS4A
Column: v1.xml-Table_1-Mammalian_gene

Paper: PMC6204124
